Paper: PMC8076603
Source: Rummagene, which extracts columns of genes from supplementary tables. Genes are given as human symbols even where the study used another organism, and not in the table's order.

Column: fonc-11-646399.nxml--EMT_regulation_factors
Caption: studies on pancreatic cancer (see the summary of the publications mainly in 2020 in **Table 1**)  EMT regulation factors involved in pancreatic cancer progression and metastasisBACH1CCDC80ID1L1CAMCirculating tumor cellsRab27a GTPaseENO2EMT proteinsHMGA2TMEM158lncRNAs H19
Genes (7): BACH1, CCDC80, ENO2, HMGA2, ID1, L1CAM, TMEM158
